Paper: PMC8566947
Source: Rummagene, which extracts columns of genes from supplementary tables. Genes are given as human symbols even where the study used another organism, and not in the table's order.

Column: fimmu-12-694865.nxml--Gene_name
Caption: Primers were designed using Primer3 (32) and synthesized from IDT Technologies (Coralville, IA) ( **Table 1**)  List of primers used for real time PCRGAPDHVDAC1NDUFS7ND1IL-1βTFAMPGC1αIL-6IL-10
Genes (7): IL6, MT-ND1, VDAC1, GAPDH, NDUFS7, TFAM, IL10
